Paper: PMC8261504 (part 121 of 183)
Source: Rummagene, which extracts columns of genes from supplementary tables. Genes are given as human symbols even where the study used another organism, and not in the table's order.

Column: ADVS-8-2101458-s006.xlsx-S_Table_8_1_TCGA-Unnamed_110
Caption: Supporting Table 8.1  Click here for additional data file
Genes (1024): AARS1, ABAT, ABCD2, ABHD5, ABRAXAS1, ACE, ACKR3, ACSL1, ACTG1, ACTN4, ACTR2, ACVR1B, ACYP1, ADAM15, ADAMTS15, ADAMTS3, ADD1, ADD3, ADGRG1, ADGRL3, AGBL5, AKAP1, AKAP12, AKAP13, AKT1S1, ALB, ALDH18A1, ALDH7A1, ALDH8A1, ALG11, ALG8, ALOX5AP, AMD1, AMIGO3, ANKMY1, ANKRD46, ANKRD9, AP1B1, AP4E1, AP4M1, APBB1IP, APC2, APOH, ARAP2, ARFGEF1, ARFGEF3, ARHGAP26, ARHGDIB, ARHGEF12, ARHGEF17, ARHGEF39, ARID5B, ARL2, ARL4C, ARLN, ARNT2, ASAH2B, ASAP1, ASB13, ASB15, ASB4, ASXL2, ATF6, ATP1B1, ATP1B4, ATP5F1B, ATP5F1E, ATP6V0D1, ATXN1, AURKA, AVPI1, B4GALT1, B4GALT2, BABAM1, BABAM2, BANF1, BCHE, BCOR, BEX4, BIRC2, BIRC5, BIVM, BLM, BMS1, BOK, BOLA1, BRAP, BRD1, BRD4, BST1, BTF3, BTG1, BTN2A1, BTRC, BUB1B, C1QA, C1QBP, C2, C4orf46, C6orf89, C8G, CA12, CACNG4, CADPS2, CALCOCO1, CALM3, CAMK4, CAND1, CAPN1, CAPN2, CAPNS1, CAV2, CAVIN3, CBX1, CCDC141, CCL19, CCL22, CCN2, CCN4, CCN5, CCNA2, CCNB1, CCNC, CCND2, CCNH, CCNI, CCNT2, CCR4, CCR5, CCR7, CCRL2, CCSAP, CCT6A, CD200R1, CD59, CD96, CDC14B, CDC45, CDC7, CDCA2, CDCA3, CDH1, CDH22, CDK1, CDK2AP2, CDK5, CDK7, CDK8, CDKN1A, CDKN1B, CDKN3, CEACAM6, CEBPZ, CELSR2, CENPA, CEP89, CES1, CFAP57, CFD, CGB8, CHAC1, CHAC2, CHCHD1, CHIC1, CHRNA6, CHST11, CHSY1, CIRSR, CISH, CLASP1, CLCA1, CLDN22, CLDN23, CLEC11A, CLIC2, CLN3, CLPP, CMBL, CMKLR2, CMPK2, CMTR2, CNIH1, CNR2, COA1, COBLL1, COL16A1, COL1A1, COL1A2, COL4A6, COL6A1, COLEC12, COPS8, CORO1C, COX15, COX5B, CPA3, CPD, CPQ, CRABP2, CRAT, CRISPLD2, CRKL, CROT, CRYAB, CSGALNACT1, CSNK1A1, CSNK1D, CSNK2A2, CSRNP1, CSRP1, CSTB, CSTF2T, CSTF3, CTBP2, CTH, CTNND1, CTSZ, CXADR, CXCL10, CXCL12, CXCL2, CXCL5, CYBA, CYBRD1, CYP26A1, CYP2C18, CYP3A7, CYP51A1, DAB2, DAPK3, DAXX, DAZAP1, DBF4, DBI, DBN1, DCLK2, DCPH1, DCT, DCTD, DCX, DDX39A, DDX5, DECR1, DEK, DENR, DEPDC7, DEPP1, DGKA, DGKI, DGKZ, DKK3, DLGAP4, DLL4, DMXL2, DNAAF2, DNAJB9, DOCK10, DPEP3, DPYSL2, DPYSL5, DRC5, DSC1, DSC2, DST, DSTN, DUS1L, DUSP15, DUSP6, DVL3, DYNLRB1, DYNLT1, DYRK1A, DYRK3, E2F3, E2F5, EAPP, ECE1, ECH1, EDDM3B, EDN1, EDNRB, EFTUD2, EGF, EGR1, EIF1B, EIF3G, EIF4A3, ELAVL1, ELMOD3, ELP5, ENDOG, ENG, ENO1, ENPP4, EPAS1, EPB41L3, EPB41L5, EPCAM, EPHB6, EPPK1, ERAP1, ERVW-1, EVI5L, EXOSC2, EXOSC4, F11, F12, FABP4, FABP7, FAM110B, FAM177A1, FAP, FAT3, FBLN1, FBXO25, FCGRT, FCHO1, FDPS, FEM1C, FEN1, FGF1, FGF20, FGF23, FGFR4, FKBP1B, FKBP3, FLT4, FMR1, FN1, FOS, FOXK2, FOXO1, FSHB, FSHR, FST, FSTL3, FTL, FUCA1, FUS, FXYD5, FYN, FZD3, G6PD, GABPB2, GABRG2, GAL, GALNT1, GAS7, GATB, GATM, GBP1, GCA, GCDH, GCH1, GCNT1, GCNT4, GFOD2, GGT6, GJA1, GLRX, GLS, GMFG, GMNN, GNA13, GNB4, GNG5, GNPDA1, GNS, GOT1, GPC4, GPR137B, GPR155, GPR34, GPR4, GREB1, GSDME, GSTO1, GTF2H4, GZMH, H2AC6, H2AZ1, H2BC13, H2BC18, H2BC5, H3C10, H3C2, H3C8, H4C2, H6PD, HACD1, HAND2, HAUS3, HCAR2, HIBCH, HILPDA, HIP1, HIPK1, HIRA, HLA-B, HLA-C, HLA-DQA1, HLA-DRA, HMGB2, HMGCS1, HMMR, HNMT, HNRNPAB, HNRNPD, HOOK2, HOXA10, HPGD, HPS4, HRAS, HS2ST1, HSD17B12, HSD17B13, HSF2, HSP90B1, HSPA8, HSPBP1, HTATIP2, HTR2A, ID4, IDH1, IER2, IER3, IFIT2, IFITM3, IFNA10, IFNA5, IFNG, IFNGR1, IFNGR2, IFT25, IGBP1, IL10RA, IL13RA2, IL32, IMPDH2, INPP4B, INSIG2, INTS8, INTU, IP6K2, IRAG1, IRF7, IRF8, IRX5, ISG15, ISLR, ITGA8, ITGB1, ITM2B, ITPR2, JCHAIN, KAT2B, KBTBD11, KCNB1, KCNB2, KCNJ12, KCNQ3, KCTD15, KDELR2, KDM5B, KDM6B, KICS2, KLF4, KLF6, KLHL24, KLHL28, KLHL8, KLK6, KNL1, KRT10, KRT13, KRT17, KRT18, KRT35, KRT85, KRTAP5-11, LAMA4, LAMC1, LAMP2, LBP, LBR, LCK, LCP2, LEPR, LGALS2, LGALS7, LGMN, LHFPL4, LIG3, LIPA, LMO2, LMX1B, LPGAT1, LRIG2, LRP6, LRRC3B, LSM10, LSM7, LSP1, LTBP2, LUM, MAD2L1, MAFB, MAN1A1, MAP1A, MAP1LC3B, MAP2K1, MAP2K6, MAP4K4, MAP7D2, MAPKAP1, MAPRE2, MARCKS, MARVELD2, MATK, MBNL1, MCM2, MDK, MED15, MED18, MED27, MEGF10, METTL23, METTL3, MFAP3L, MFGE8, MGP, MICALL1, MIS18A, MKNK2, MLEC, MMP12, MMP14, MPPED1, MPRIP, MPST, MR1, MRI1, MRPL18, MRPL47, MRPS12, MSX2, MT-ND5, MTHFD1, MTIF3, MVK, MXRA8, MYB, MYCBP2, MYCT1, MYL11, MYL12B, MYNN, MYOD1, MYOZ2, N4BP2L2, NAP1L1, NAPG, NASP, NAV1, NCAM1, NCAPH, NCBP2, NCF2, NDRG1, NDST1, NDUFA9, NDUFB10, NDUFB8, NEDD9, NEFL, NFE2L1, NFIB, NFIL3, NINJ1, NISCH, NIT2, NKRF, NKTR, NLRP3, NME1, NOP10, NOP2, NOSIP, NPC1, NPIPB7, NPY1R, NQO1, NQO2, NR1D1, NR3C1, NRAS, NRIP1, NSMAF, NT5C, NTSR1, NUCB2, NUMBL, NUP62, NYNRIN, OAS1, OCLN, OGDHL, OR10Q1, OR2L13, OR2T12, OR2T5, OR4M1, OR5C1, OSGIN2, OSTF1, P2RX5, P2RY10, P4HA1, PA2G4, PAAF1, PADI2, PAFAH2, PAK1, PAK3, PALLD, PAQR8, PARP12, PARPBP, PASK, PBK, PBRM1, PCK2, PCSK6, PDE1C, PDE4C, PDGFC, PDHB, PDK1, PEBP4, PGK1, PGLYRP1, PHC3, PHGDH, PHLDA2, PIAS3, PICALM, PIH1D1, PIK3C3, PIK3CB, PIK3CG, PIK3R5, PINK1, PITPNC1, PITX1, PKD1, PLAC8, PLAT, PLCB1, PLCB3, PLCD1, PLCG2, PLEKHA4, PLIN2, PLOD2, PLXNA1, PLXND1, PMAIP1, PMP22, PMPCA, PNMA1, PNOC, PODXL, PODXL2, POLE, POLK, POLR2C, POLR2H, POLR2K, POMZP3, PON2, PON3, POU5F1, PPAT, PPFIA4, PPIP5K1, PPP1R14B, PPP1R8, PPP2R1A, PPP3CA, PPP6R3, PRB4, PRDM13, PRDX3, PRKAB1, PRKAB2, PRKACB, PRKCH, PRLR, PRNP, PROS1, PROX2, PRPF3, PRRC2B, PRRG2, PSAPL1, PSAT1, PSD2, PSMA3, PSMA4, PSMA7, PSMB1, PSMB10, PSMB4, PSMB8, PSMC6, PSMD10, PSMD12, PSME2, PSME4, PTDSS1, PTGER4, PTPRF, PTPRG, PTPRN, PURB, PVRIG, PXN, QPRT, QSER1, QSOX1, QSOX2, QTMAN, RAB26, RAB33A, RAC1, RAD1, RAD21, RAD51, RAD51C, RAMP1, RAN, RANBP1, RAPGEF5, RARS1, RASEF, RB1, RBM10, RBMS1, RBP7, RCAN3, RECQL, RELN, REM2, REPS1, RGCC, RGR, RGS19, RGS7BP, RGS9, RHBDL2, RHCG, RHOT2, RIMKLB, RIPK2, RIPOR1, RLIM, RNASEH1, RNASEH2A, RNF114, RNF126, RPL23, RPL41, RPLP0, RPLP2, RPP30, RPS14, RPS19, RPS21, RPS29, RPS6KA3, RPS6KA4, RPS6KB2, RRAD, RSPRY1, RTN2, RUBCN, RUNX1, RUNX3, S100A8, S1PR3, SAA4, SASH1, SCAMP2, SCAMP5, SCG2, SCGN, SCN1B, SCN2A, SCN4B, SCO2, SCRG1, SCUBE2, SDAD1, SDF2L1, SDHA, SDHC, SDR9C7, SEL1L3, SELP, SEMA4A, SEPHS2, SERBP1, SERF1A, SERINC3, SERPINA10, SERPINB3, SERTAD1, SFRP4, SGK2, SGTA, SH3BGRL2, SH3GLB2, SKIL, SKP1, SLC11A1, SLC17A5, SLC1A4, SLC22A23, SLC25A21, SLC25A3, SLC25A31, SLC25A6, SLC27A6, SLC31A2, SLC4A7, SLC61A1, SLC6A4, SLC6A6, SLC75A1, SLCO3A1, SLCO4A1, SLF2, SLITRK5, SMC1B, SMG5, SMS, SMURF1, SNRPF, SOCS5, SORCS2, SORD, SOS1, SOX17, SOX4, SP4, SP6, SPAG7, SPATA13, SPINT1, SPOP, SPP1, SPRR1A, SPTA1, SPTAN1, SPTBN1, SPTLC1, SQOR, SQSTM1, SRF, SRGAP3, SRSF1, SRSF4, SRSF5, SRXN1, SSR1, SSR3, SSRP1, STAT2, STAT3, STEAP1, STEAP3, STK10, STK11IP, STOM, STOX2, SUB1, SUCLG1, SUCO, SURF6, SYCP2, TAC3, TAF3, TAGLN, TBC1D31, TBXA2R, TC2N, TCEA1, TCEA3, TCP11L1, TEAD2, TERT, TFDP1, TFF3, TFG, TFPI, TFRC, TGFBI, TGFBR3, TGM2, THAP9, THEMIS, THRA, THY1, TIMM44, TIMP1, TIMP4, TJP2, TLCD1, TLE4, TLK2, TLR1, TM6SF1, TM9SF1, TMC6, TMCC3, TMCO1, TMED1, TMEM140, TMEM158, TMEM160, TMEM192, TMEM229B, TMEM245, TMEM255A, TMSB10, TMSB4Y, TMT1A, TMX4, TNF, TNFAIP3, TNFRSF11B, TNFRSF1B, TNFSF13B, TNIP2, TNKS2, TNNI1, TOMM40, TOP2A, TRIM2, TRIM37, TRMT10A, TRMT6, TRPM2, TSG101, TSPAN11, TSPAN6, TSR1, TTC39A, TTC9B, TTYH1, TUBA4A, TUFM, TVP23B, TWF2, U2AF1, U2SURP, UAP1, UBA52, UBE3C, UBIAD1, UGCG, UGT2B15, UGT2B28, UNC119, UNG, UQCC1, UQCRH, UROS, USP46, UTY, VAMP2, VAV3, VCAM1, VCAN, VCL, VCP, VDAC2, VEGFC, VEGFD, VPS26B, VPS41, VTI1B, WDR1, WDR6, WDR72, WDR76, WDR77, WEE1, WNT6, WNT7B, XK, XPC, XPO1, XPO4, XRCC5, XRCC6, YBX3, YIPF6, YRDC, YWHAH, ZBTB45, ZC3H3, ZC3HAV1, ZFAND5, ZFP2, ZFP36L1, ZNF286A, ZNF324, ZNF419, ZNF44, ZNF584, ZNF655, ZWINT, ZYX

Column: ADVS-8-2101458-s006.xlsx-S_Table_8_1_TCGA-Unnamed_111
Caption: Supporting Table 8.1  Click here for additional data file
Genes (1019): ABAT, ABCB9, ABCC1, ABCC3, ABCD3, ABHD17A, ACO1, ACSL5, ACTA1, ACTA2, ACTG1, ACTN3, ACVR1, ACYP2, ADA, ADAM19, ADAT2, ADCY8, ADGRD2, ADGRF4, ADGRG2, ADORA2B, ADSS1, AFAP1, AHSA1, AK1, AKAP8L, AKIRIN1, AKR1C2, ALDH3A2, ALDOC, ALG5, ALOX15, ALPP, AMPD3, ANG, ANGPT2, ANKRD18B, ANLN, ANO3, ANP32E, ANPEP, ANTXR2, ANXA2R, AP1G2, AP1S2, AP1S3, AP2B1, AP3S1, AP4M1, AP5M1, APIP, APOC2, AQP11, AQP9, AQR, AR, ARF3, ARFRP1, ARHGAP42, ARHGEF2, ARID4B, ARMH3, ARPC2, ARPC5L, ASAP2, ASB2, ASPM, ASRGL1, ATAD2, ATF2, ATF3, ATG9B, ATP2C2, ATP6V1C1, ATP6V1F, AURKA, B3GALT4, B4GALT1, BACE1, BARD1, BASP1, BDH2, BDNF, BLK, BMERB1, BMP4, BORA, BPGM, BRCA2, BRD3OS, BRINP3, BST2, BTG1, BUB1, BUB3, BZW1, C1QB, C1QC, C22orf39, C2CD2, C2CD4B, C3, C4A, C8G, C9orf40, CAB39L, CALCRL, CAMK2B, CAMK4, CARS1, CASP1, CAV1, CAVIN3, CCDC28A, CCDC71, CCN1, CCNA2, CCND3, CCNO, CCNT1, CCT7, CD14, CD2, CD2AP, CD34, CD47, CD52, CD58, CD74, CD81, CDA, CDAN1, CDH3, CDK4, CDK6, CDKN1A, CDKN1B, CDKN1C, CDKN3, CDO1, CDT1, CEBPA, CEBPB, CELA3A, CELF2, CEMIP2, CENPE, CEP57, CETN2, CGGBP1, CHD2, CHST1, CIART, CIITA, CITED2, CKAP2, CKS1B, CLASP1, CLDN4, CLIC4, CLINT1, CLU, CMC2, CMTM6, CNN3, CNR1, CNTRL, COG5, COIL, COL6A2, COL9A1, COMMD7, CORO6, COX7A2L, CP, CPA3, CPSF1, CRCT1, CREB3L1, CREB3L2, CREBZF, CRIP1, CRISPLD2, CRP, CRYAA, CRYGB, CSDE1, CSE1L, CSNK2A1, CSTA, CTSE, CTTN, CUTA, CWC22, CX3CL1, CXCL3, CXCL5, CXCL8, CXCR4, CXCR6, CXXC5, CYB5R3, CYGB, CYP24A1, CYP27A1, DAB2, DALRD3, DCAF5, DDC, DDOST, DDX31, DENND2D, DENND4A, DENND5A, DEPDC5, DHFR, DHRS3, DICER1, DIPK1A, DKK3, DLAT, DMC1, DMRTA2, DMTF1, DNAJB1, DNALI1, DNM2, DNMT1, DONSON, DPT, DPYSL3, DSC2, DSCAM, DTD2, DTL, DUSP2, DYNC1H1, DYRK2, DZIP3, ECH1, ECM1, ECPAS, EDEM2, EEF1D, EFEMP2, EFNB3, EFR3B, EFTUD2, EGFL6, EGR1, EIF1, EIF2AK1, EIF2S2, EIF3J, EIF3K, EIF4E, ELL, ELOVL6, ELP2, EMD, EML3, ENDOG, ENGASE, ENO3, EPB41L1, ERAP1, ERP44, ESAM, ETFBKMT, ETV6, EVA1C, EVC, EVI2A, EXOC4, EZH2, F12, F13A1, FABP1, FABP3, FADD, FARP2, FBLIM1, FBP1, FCMR, FCN1, FDXACB1, FETUB, FGF12, FGF13, FGF18, FGF2, FGF9, FGFR1, FGFR1OP2, FH, FJX1, FLOT1, FLT4, FOXI2, FOXS1, FRK, FRMD4B, FSHR, FUBP1, FUT8, FYN, FZD10, FZD8, GABARAPL1, GABPB1, GABRG3, GAGE8, GALNT2, GAN, GANAB, GAPDH, GAS1, GATA3, GBP2, GBP3, GCNT3, GEMIN5, GFER, GFI1, GFOD1, GFRA1, GGH, GGT7, GINS4, GIT1, GJA1, GLRX, GM2A, GNAI3, GNG7, GNG8, GOLIM4, GP1BB, GP9, GPATCH2, GPC3, GPD1, GPER1, GPRC5B, GRAMD4, GRIA2, GRIK5, GRIN1, GSN, GSTM1, GSTM3, GTF2H4, GTF3C4, GULP1, GYG1, H2AC25, H2BC11, H2BC15, H3C12, H3C2, H3C8, H4C1, HARS1, HAS2, HCFC1, HDAC7, HEG1, HELLS, HES1, HES4, HGF, HLA-C, HLA-DPA1, HLA-DRB3, HM13, HMGCL, HMGN1, HMGXB4, HMMR, HNRNPR, HOOK2, HOXA11, HOXB1, HP, HPGD, HPS3, HS6ST2, HSCB, HSPA1B, HSPA5, HTR2B, HTRA3, HYAL1, IARS1, ID1, IFI16, IFI44L, IFIT2, IFITM3, IFNA14, IFRD1, IGFBP4, IGFBP7, IGSF3, IL13RA1, IL17A, IL1R2, IL24, IMPA2, ING2, INHBE, INS, INTS7, IQGAP2, IQGAP3, IRAG1, ISCU, ITGA2, ITGAV, ITGB3, ITGB7, ITPR3, ITPRID2, IVD, JADE1, JAK1, JCAD, KALRN, KATNA1, KBTBD6, KCMF1, KCND3, KCNJ2, KCP, KCTD3, KCTD8, KDM3A, KIF11, KIF26B, KIF5C, KIR2DS4, KIT, KLK13, KLK9, KRT18, KRT24, KRT5, KRT80, KRTAP13-1, KRTAP21-1, KRTAP8-1, LAGE3, LAIR1, LAMA1, LAMC2, LAMTOR5, LANCL1, LARS2, LASP1, LBX1, LCN2, LCP2, LDHB, LDLR, LDLRAD4, LEPROTL1, LGALS4, LGALS8, LIG1, LIG3, LMO4, LMO7, LMTK3, LPIN1, LRRC17, LRRC58, LRRK1, LSM4, LTBP3, LXN, LYST, LYZ, MAD2L1, MAFF, MAGEA10, MAGI1, MAGI3, MAN1A1, MAN2A2, MAP2K2, MAP3K14, MAP3K6, MAP4K4, MAPK3, MAPK7, MAPK8, MAPK8IP3, MARCKSL1, MAST4, MASTL, MAU2, MAX, MBNL1, MCAM, MCM10, MCM2, MCM3, MCM4, MDFI, MDH1, MED14, MED7, MEF2C, MFAP5, MFSD2A, MGAT2, MGAT4A, MIB1, MICALL2, MIOS, MLF2, MME, MMP10, MMP12, MMP3, MNAT1, MPHOSPH9, MPZL2, MROH7, MRPL13, MRPL41, MRPS21, MRS2, MS4A3, MSH2, MSI2, MT-ND5, MT1F, MXD1, MXRA5, MYC, MYH10, MYH11, MYH6, MYL9, MYLK, MYO1C, MYO9B, NASP, NAV2, NBN, NCOA7, NCS1, NDN, NDRG1, NDST1, NDUFA7, NDUFS7, NEBL, NECAB2, NECTIN4, NEDD9, NEIL3, NEMF, NEMP1, NENF, NES, NETO2, NEURL1, NFAT5, NFATC1, NFE2, NFKBIE, NFKBIZ, NIBAN1, NID1, NID2, NLRP9, NME3, NME7, NOP16, NPHS1, NQO1, NR2C1, NR2F1, NR2F2, NRDC, NSDHL, NSF, NTRK1, NUDCD2, NUDT7, NUDT8, NUP43, OAS2, OAT, OAZ2, OBP2A, OGA, OGG1, OGN, OMD, OPN3, OPRD1, OR14C36, OR2M5, OR4K14, OR5B17, OR5K4, OSBPL6, OSER1, OXCT1, P3H2, P4HA2, PACRG, PAH, PAK5, PALM2AKAP2, PAPSS2, PARP3, PCDHB11, PCDHGC4, PCF11, PCNX1, PCP4, PCSK2, PCSK7, PCYT2, PDE4DIP, PDIA2, PDIA4, PDK2, PDK4, PDLIM5, PDRG1, PDZK1IP1, PECAM1, PEG3, PEX1, PEX6, PFDN1, PFDN6, PGK1, PGM2L1, PGM3, PGR, PGRMC1, PGRMC2, PHF1, PHLDA1, PIAS3, PIGT, PIK3CA, PIK3R1, PIM1, PIP4P2, PITX2, PKIB, PKN1, PKNOX1, PLA2G15, PLA2G4A, PLAAT1, PLAU, PLCB2, PLCB4, PLD1, PLD4, PLIN2, PLOD2, PLPP1, PLXNB1, PMEPA1, PNRC1, POLE2, POLR2L, PPARD, PPIF, PPM1H, PPP1R14B, PPP1R16B, PPP1R1B, PPP1R3C, PPP1R7, PPP2CA, PRDX2, PRDX4, PRELID3B, PRKCB, PRKCZ, PRKD1, PRKD3, PRKX, PRMT6, PRPF19, PRR11, PRRX1, PRUNE2, PSEN1, PSMA2, PSMA5, PSMA7, PSMB1, PSMB2, PSMB9, PSMC1, PSMC5, PSMD11, PSME3, PSMF1, PSMG2, PTGER2, PTGER3, PTGES, PTGIR, PTGS2, PTK2, PTMA, PTOV1, PTPN1, PTPN12, PTPN14, PTX3, PURB, PVR, PXMP2, PYCR1, RAB33A, RAB3B, RAB44, RABGGTA, RAC2, RAD51AP1, RAD51C, RAD51D, RAD54L, RALGDS, RALYL, RAN, RAPGEF4, RARRES1, RBBP4, RBBP8, RBKS, RBM10, RBM22, RBM34, RC3H2, RDH10, RECQL, REPIN1, RERG, REV1, RFC4, RFC5, RFLNB, RGL1, RGMB, RHBDF2, RHBG, RIDA, RLIM, RMI2, RNF11, RNF125, RNF14, RNH1, RPA2, RPH3A, RPL13, RPL36A, RPN1, RPRD2, RPS15, RPS20, RPS6KA4, RPS6KA5, RRAS, RSPH9, RTF2, RUBCN, RUBCNL, RUMY2, RUNDC3A, RWDD1, RXFP4, RXRA, RYBP, S100A10, S100A13, SAMD5, SAPCD2, SARDH, SASH3, SCD, SCNN1A, SDHA, SEC22B, SEC24C, SEC61B, SEMA3A, SEMA5A, SEMA6A, SERPINA3, SERPINB9, SERPINH1, SGCB, SGK3, SH3BP4, SH3GL3, SHB, SHFL, SHISA2, SHMT1, SHOC2, SIPA1L3, SIRPA, SIVA1, SKP2, SLBP, SLC10A1, SLC12A8, SLC16A4, SLC16A8, SLC19A2, SLC1A5, SLC20A2, SLC25A14, SLC25A17, SLC26A4, SLC27A2, SLC2A10, SLC2A12, SLC30A6, SLC33A1, SLC38A2, SLC43A3, SLC5A7, SLC7A11, SLC7A5, SLC9A5, SLPI, SMARCA1, SMARCD2, SMC2, SMOX, SNAP25, SNRNP27, SNRNP70, SNRPB2, SNRPG, SNW1, SOCS1, SOCS3, SOS1, SP140L, SPCS3, SPEM1, SPINK4, SPINT2, SPTAN1, SPTLC2, SRC, SRF, SRSF4, SRSF5, SRSF6, SRSF8, SRSF9, SSC4D, ST6GALNAC4, ST8SIA2, STAG3, STAT5B, STING1, STK35, STMN1, STT3A, SULT1C2, SUN2, SUPT16H, SURF1, SVEP1, SYCN, SYNE4, SYNJ1, SYNPO, SYPL1, TAGLN, TARS1, TARS3, TBC1D7, TBX2, TBX22, TC2N, TCF4, TCTN1, TDG, TEX2, TFPI, TFRC, TGIF1, TGM2, THOC2, THOC7, TIMM9, TIMP3, TJP1, TLR2, TLR4, TM4SF18, TM9SF2, TM9SF4, TMCC3, TMED10, TMEM102, TMEM108, TMEM125, TMEM143, TMEM158, TMEM190, TMEM45B, TMEM59L, TMSB4Y, TNFAIP3, TNFRSF10D, TNFRSF12A, TNFRSF19, TNFRSF25, TNNC2, TNNI3, TNRC6B, TOP1, TOP2A, TOPBP1, TP53, TP53AIP1, TP53BP1, TPD52, TPM4, TPT1, TRAM1, TREML1, TREX2, TRIL, TRIM14, TRIM16, TRNAU1AP, TROAP, TSC2, TSGA13, TSN, TSPAN15, TSPAN18, TSPAN7, TSPO2, TTC27, TTF2, TUBA1A, TUBA1B, TUBA1C, TUBB, TUBB4B, TUBG2, TXNIP, UBE2E3, UBE2J1, UBL5, UBXN2B, UBXN7, UGT2B28, UNC5C, UNC5CL, UQCC1, USP25, USP45, USP6NL, USP8, UTP4, VAMP3, VAMP4, VAMP7, VBP1, VCL, VDAC2, VDR, VEGFA, VIPAS39, VPS41, WASHC4, WDFY1, WDR83OS, WEE1, WWTR1, XCR1, YAF2, YWHAB, YWHAG, ZBTB20, ZDHHC6, ZEB2, ZFAND2A, ZFAND5, ZFAND6, ZFHX3, ZFY, ZKSCAN1, ZMYM4, ZMYND11, ZNF253, ZNF267, ZNF473, ZNF580, ZNF582, ZNF711, ZNF750, ZWILCH, ZYX

Column: ADVS-8-2101458-s006.xlsx-S_Table_8_1_TCGA-Unnamed_112
Caption: Supporting Table 8.1  Click here for additional data file
Genes (1021): A2M, ABCA4, ABCB4, ABCD3, ABCG1, ABHD6, ABITRAM, ABRACL, ABTB3, ACADL, ACKR1, ACKR5, ACY1, ADAM2, ADAM23, ADAMTS1, ADAMTS4, ADAMTS6, ADAMTS8, ADCY3, ADCY6, ADCY9, ADD3, ADGRA2, ADGRG6, ADORA1, AEBP1, AFF1, AGRN, AIF1L, AIG1, AK2, AK3, AKAP1, AKAP13, AKAP17A, AKR1B1, ALDH1A3, AMACR, AMOTL2, AMPD3, AMPH, ANAPC11, ANKDD1A, ANKRD16, ANO1, ANP32E, ANTXR1, AP1M1, AP1M2, APAF1, APLN, APP, APPL2, AQP1, ARHGAP11A, ARHGEF12, ARHGEF26, ARHGEF6, ARL4A, ARL6, ARMC9, ARSD, ASB11, ASCL1, ATAD5, ATG12, ATP10D, ATP13A3, ATP1A2, ATP1A3, ATP2A2, ATP5F1C, ATP6V1H, ATXN10, AVPI1, AVPR1A, B3GNT7, B4GALT6, BAG2, BBLN, BCKDK, BCL11B, BCL2L15, BCR, BLNK, BLOC1S6, BMP1, BMP2, BNIP3, BRAF, BRCA1, BRPF3, BRWD1, BTG3, BTN2A1, BUB1, BZW2, C10orf67, C11orf87, C1QTNF3, C1S, C1orf54, C2CD5, C6orf120, CABLES1, CACNG4, CACTIN, CALHM6, CAMSAP1, CANX, CAP2, CASK, CASP6, CASP8AP2, CASP9, CBLC, CBS, CBX4, CBX5, CCDC51, CCDC71, CCDC88A, CCL25, CCNA2, CCND1, CCND2, CCNT2, CD163L1, CD24, CD28, CD2AP, CD302, CD34, CD36, CD3G, CD47, CD48, CD55, CD74, CD79A, CDADC1, CDC42EP1, CDC7, CDCA3, CDCA4, CDCA7, CDH3, CDK13, CDK19, CDK2, CDK4, CDKN1C, CDKN2D, CEBPB, CELSR1, CEMIP2, CEP68, CES3, CFD, CGRRF1, CHAD, CHD9, CHMP2B, CHODL, CHPT1, CHRM4, CHSY3, CITED1, CKAP2, CKB, CKMT1A, CKMT2, CKS1B, CLDN1, CLDN12, CLDN3, CLIP1, CLMB, CLU, CMC2, CNBP, CNGB3, CNKSR3, CNOT3, COA3, COL1A1, COL1A2, COL24A1, COL4A2, COL4A3, COL4A5, COL5A1, COL8A1, COQ8A, CORO1C, COTL1, COX5A, COX8A, CPEB4, CPQ, CPSF2, CPT1A, CPZ, CRADD, CREB3L2, CRIP1, CRK, CRP, CSNK1D, CSPG5, CST3, CTBP2, CTPS1, CTSH, CTSL, CTSV, CTTN, CUL1, CUTC, CUX1, CWC25, CWH43, CX3CL1, CXCL12, CXCL2, CXCL8, CXXC5, CYP20A1, CYP2J2, CYP2R1, CYSLTR1, DAB2, DCN, DCTN1, DDAH1, DDIT4, DDOST, DDX5, DHRS3, DHRS7, DNAI2, DNAJA1, DNAJC1, DNAJC2, DNAJC9, DNER, DOCK4, DOK4, DOP1A, DRC3, DRP2, DSC2, DTL, DUSP4, DUSP7, DVL2, E2F1, E2F5, E2F8, ECT2, EGFL7, EGR1, EHF, EIF3B, EIF3M, EIF4E2, EIF5A, EIF5A2, ELL2, ELMO1, ELOF1, EMB, EMC1, EMC10, EMC6, ENAH, ENG, ENOPH1, EOGT, EPAS1, EPCAM, EPHB1, EPHX3, EPN3, EPS15, ERAP1, ERBB4, ERCC1, ERCC2, EREG, ERG, ETFA, EXO1, EZR, F13B, FABP6, FAF2, FAHD2A, FAM114A1, FAM117A, FAM169A, FAP, FARP2, FASN, FBP2, FBXO33, FERMT2, FEZ2, FGF10, FGF17, FGF9, FHL2, FHOD1, FOSL1, FOXD1, FOXN2, FRRS1L, FSHB, FUCA1, FXR1, FYN, FZD1, FZD5, G0S2, G2E3, G3BP2, GAA, GABARAPL2, GABRP, GADD45B, GADD45G, GALC, GALNT7, GAS2L3, GAST, GCDH, GCNT1, GDNF, GEM, GFER, GGA1, GGA3, GGCX, GJB2, GJB3, GJB4, GLRX, GLS2, GLYAT, GMCL1, GMPR, GNB4, GNG10, GNPDA1, GNS, GOT1, GPR180, GPR35, GRB2, GREB1, GRHPR, GRIN2A, GRK3, GRM5, GRN, GRP, GSR, GSTA3, GSTM1, H2AC6, H2AX, H2BC14, H3C10, H3C11, H4C1, HADH, HAUS2, HBB, HDAC1, HDAC6, HECA, HEMK1, HENMT1, HES5, HEXA, HGD, HGF, HGS, HIC2, HK1, HLA-DMB, HLA-DRA, HLA-F, HMG20B, HMGA1, HMGB2, HMGN3, HMOX1, HNRNPH1, HOMER1, HOXB3, HOXC6, HRAS, HSD17B4, HSP90AB1, HTR2C, ICAM2, ID3, IDH1, IDH2, IFI16, IFI27, IFI30, IFI44, IFI6, IFIT1, IFIT2, IFNA16, IGF2R, IGSF3, IKBKB, IL10RB, IL13, IL16, IL1R1, IL21R, IL24, IL6, IL6ST, IMMT, IMPACT, INAVA, INHA, INSIG1, INSIG2, INSYN2A, IQGAP1, IRF5, IRS2, IRX5, ITGA9, ITGB2, IVD, IVNS1ABP, JAK1, JUP, KCNH2, KCNJ3, KCNK6, KCNQ2, KDELR2, KDSR, KIF11, KIF5B, KIRREL2, KISS1, KLB, KLF2, KLF5, KLF6, KLHL24, KLHL41, KMT2A, KRT23, KRT32, L1CAM, LAMA4, LCP1, LDHB, LDLR, LDLRAP1, LEPROTL1, LGALS2, LGALS9, LHPP, LIMK1, LIN28B, LIPC, LMF2, LMNB2, LOXL2, LPAR1, LPAR6, LPCAT3, LRRC17, LRRC36, LRRFIP2, LST1, LTB4R, LTBP4, LTN1, LXN, LY6E, LY6K, LYN, LYZ, MACROD1, MAD2L2, MAN2A2, MAP2K4, MAP2K5, MAP3K6, MAP7, MAPK8IP1, MAPKAP1, MARCO, MASP1, MATN2, MBP, MCM2, MCM8, MDC1, MED14, MED20, MED28, MFAP1, MFAP3L, MFGE8, MGAT4A, MGP, MIDN, MKI67, MLLT11, MMD, MME, MMP2, MMP28, MMP8, MNS1, MNT, MPC2, MPDZ, MPPED2, MRPL3, MRPS12, MRPS16, MSH2, MSH6, MSN, MT1F, MTMR2, MTMR7, MVP, MX1, MXD3, MXRA7, MYB, MYBBP1A, MYBL2, MYC, MYH1, MYH6, MYL9, MYO10, MYO18A, MYO1B, MYO6, MYO9A, NAA30, NABP1, NAGPA, NASP, NBEAL1, NCLN, NDEL1, NDUFA1, NDUFA10, NDUFA7, NDUFA8, NDUFS3, NEB, NEK3, NEK9, NFATC2, NFIA, NFIB, NFIC, NFIL3, NFYA, NHERF2, NIBAN1, NIF3L1, NNMT, NNT, NOG, NOTCH1, NPAS3, NPBWR1, NR1D2, NR1H3, NR4A2, NRIP1, NTRK2, NUDT1, NUDT11, NUDT21, NUF2, NUMB, NUP133, NUP35, NUP54, NUP85, NUP98, NUPR1, NUTF2, OAS3, OAT, OGT, OLFML2A, OPLAH, OPRK1, OR1L6, OR2M3, OR2T1, OR2T34, OR5A2, ORC1, ORC5, ORM1, OSBPL1A, P2RY2, P3H2, PALLD, PALMD, PAPSS2, PAQR4, PARD3, PARP3, PCBD1, PCBP2, PCDH12, PCDHB14, PCF11, PCNX2, PDCD4, PDE7A, PDK3, PDLIM1, PDPK1, PEX11A, PF4, PGAM1, PGK1, PHF20, PI4K2B, PIGF, PIGQ, PIK3CB, PIK3IP1, PIK3R2, PLA2G2A, PLAC1, PLAC8, PLEK, PLK1, PLK4, PLP2, PM20D2, PMP22, PNOC, PNRC1, POLA1, POLD4, POLE2, POLR2F, POLR2H, POLR3K, POMK, POU4F1, PPARGC1B, PPIG, PPL, PPP1R13B, PPP1R9B, PPP2CA, PPP2R1A, PPP2R1B, PPP2R2D, PPP2R3B, PPP6R1, PRB1, PRDM1, PRDM4, PRIM1, PRIM2, PRKAR2A, PRLR, PRMT2IP, PROM1, PRPF38B, PRPF4, PRRC1, PRRT1, PRRX1, PRUNE2, PSD4, PSMA6, PSMB10, PSMB2, PSMB3, PSMB7, PSMB8, PSMC2, PSMC4, PSMD12, PSMD13, PSMD6, PSMG1, PTGFR, PTGR3, PTH, PTPN12, PTPN2, PTPRC, PTPRH, PXDN, PXK, PXYLP1, PYCR1, PYGB, QDPR, R3HDM4, RAB13, RAB39B, RAB3GAP1, RAB43, RAB9A, RAD51B, RALY, RAMP2, RAMP3, RAP1A, RARS1, RASA4, RAVER1, RBBP6, RBFOX1, RBFOX2, RBL1, RBM42, RCAN1, RCC1, RCOR1, RECQL4, RECQL5, RELB, RELT, REPS2, RER1, REST, RGL1, RGS2, RGS4, RHOA, RHOU, RIGI, RIOK3, RNASE1, RND3, RNF139, RNF145, RNF43, RNF44, RNMT, ROMO1, RPL28, RPL30, RPL31, RPL41, RPLP0, RPN2, RPRM, RPS15A, RPS18, RPS21, RPS29, RPS7, RRM2, RRP1B, RRS1, RTKN, S100A4, S100A6, S100P, S100PBP, SAA1, SCN9A, SCRIB, SDHAF2, SEC11A, SEMA3A, SEPHS2, SERINC1, SERPINA3, SERPINA5, SESN2, SETDB1, SFI1, SFRP1, SGCD, SGSM3, SHOC2, SIGLEC1, SIGLEC6, SIPA1L1, SIT1, SIX3, SLC15A3, SLC15A4, SLC25A21, SLC25A40, SLC25A45, SLC2A1, SLC2A4, SLC2A6, SLC35D2, SLC35D3, SLC39A3, SLC4A4, SLC6A20, SLC6A5, SLC7A11, SLCO2B1, SLCO5A1, SLIT3, SLITRK6, SLK, SMARCAL1, SMC2, SMYD5, SNAP25, SNCA, SNRNP200, SNX10, SNX11, SOD2, SORD, SOS1, SP3, SPAG5, SPATS2L, SPCS2, SPCS3, SPG11, SPIN4, SRSF6, SRSF7, SSH2, SSR2, SSTR4, SSU72, SSX4B, STAB2, STAP1, STARD10, STARD13, STARD4, STAT1, STAT3, STK17B, STK39, STMP1, STX11, STX12, STX16, SULT1A1, SUN2, SUPT7L, SUSD4, SYNGR3, TACSTD2, TAF10, TAF2, TAF3, TAL2, TAMALIN, TANC1, TANC2, TAX1BP3, TBC1D15, TBC1D7, TBC1D8, TBCB, TBL2, TBX18, TCEA3, TCERG1, TCF4, TCIM, TCL1A, TEAD1, TEAD2, TFAP2C, TGFB1, TGIF1, TGIF2, TGM2, THOC2, THRSP, TIMP3, TKTL1, TLE1, TLR3, TM2D3, TM4SF1, TM4SF4, TM7SF3, TM9SF3, TMBIM6, TMEM144, TMEM147, TMEM14C, TMEM158, TMEM163, TMEM176B, TMEM201, TMEM204, TMEM263, TMEM45A, TMEM59, TMSB10, TMSB15A, TMX2, TMX4, TNFAIP3, TNFRSF11B, TNFRSF12A, TNFSF10, TNNC1, TNNT1, TNS3, TNXB, TOLLIP, TOP2A, TOR1B, TP53BP1, TP53I3, TPD52, TPP2, TPPP, TPRKB, TRIM21, TRIM26, TRIM47, TRIM63, TRIP13, TRMT2B, TRMT9B, TROAP, TRPM4, TSC1, TSC22D3, TSKU, TSPYL1, TTC39A, TTC7B, TUBB, TUBB4A, TUSC2, TWIST1, TXN2, TXNIP, TXNRD1, U2AF1, UAP1, UBA52, UBC, UBE2S, UBFD1, UBIAD1, UBL3, UBQLN4, UBXN4, UGT1A8, UGT2B15, ULBP2, UNC5C, UQCRC1, UQCRHL, USH1C, USP13, USP20, USP9Y, VAV1, VDAC1, VPS13B, VPS28, VRK2, VSIR, VSNL1, WDR31, WDR6, WNK1, WNT11, WWTR1, XBP1, XPOT, YES1, YKT6, YPEL5, YRDC, YWHAB, YWHAH, ZBTB14, ZBTB35, ZBTB43, ZCCHC2, ZCCHC24, ZFP36, ZMIZ2, ZNF101, ZNF138, ZNF177, ZNF219, ZNF302, ZNF354A, ZNF358, ZNF366, ZNF428, ZNF875
